Paper: PMC13535125
Source: Rummagene, which extracts columns of genes from supplementary tables. Genes are given as human symbols even where the study used another organism, and not in the table's order.

Column: CTM2-16-e70788-s004.pdf-10-Unnamed_0
Genes (14): CRYAB, FBLN2, SAXO1, LPAR4, PTPN22, PLAAT4, ASB12, TUBB3, SP7, KRTAP5-10, ADAM12, CLIP2, BCL2L15, SYT3

Column: CTM2-16-e70788-s004.pdf-10-Unnamed_4
Genes (13): PLAAT4, ADAM12, ASB12, BCL2L15, SYT3, SP7, LPAR4, SAXO1, CRYAB, CLIP2, FBLN2, TUBB3, PTPN22

Column: CTM2-16-e70788-s005.xlsx-DE_Gene-gene
Genes (1686): SAXO4, PRH1, NXF3, FBXW12, LYL1, DNAJB7, TEX13A, TRIM54, PIEZO2, POM121L2, LIAT1, PTH1R, PRSS21, MYO1A, PZP, FLVCR2, ZSWIM2, DCAF4L1, C4orf36, DDI1, UNC13C, PRR22, GALNT8, DEFB123, ZNF705A, MYPN, NT5C1B, WNT10A, CNGB3, IGLL1, ENPP2, MUC1, TTLL9, PAX4, SPACA3, RNF17, FATE1, TMEM225B, CENPU, FAM78A, CDHR2, SPATA22, C16orf78, PRAME, GRIN2A, ASXL3, SLC9C2, SPANXN3, ZFHX2, ARHGAP20, CCDC200, TTC16, SNX20, CFAP61, JAKMIP2, ADAM21, OR8G5, ABCB11, COL14A1, ZNF536, PROCA1, KLHL4, RBM46, RAD21L1, AQP5, SEPTIN12, IGSF11, STAB1, PIWIL2, MYOM3, CCDC158, TSBP1, SPMIP11, OOSP2, DMRT1, AJAP1, TULP2, TRDN, LRRC74A, KRT23, MORN3, TMCO2, HS3ST6, TRIM17, ANKRD30A, NT5C1B-RDH14, SPEM2, MAEL, ASB9, CHP2, FIBCD1, SPANXD, PIK3CG, S100A9, CDH2, TLCD3B, ITPRIPL1, HOATZ, GMCL2, SMKR1, KRT15, C1QA, PLK1, ZIM2, KCTD17, A2M, ACTRT1, LCA5L, UBQLN3, TERB2, C6, PTPRQ, INPP5D, SMIM21, DEFB119, C1orf94, PDILT, PRSS58, DRC2, C10orf53, SOFU1, ARHGAP22, CDKN2A, E2F2, TTLL6, CSNK1A1L, KLRC4, PIWIL1, TAT, HORMAD1, C18orf63, GINS1, CD40LG, CLDN11, ST8SIA3, SSTR3, KIF23, CCDC150, ECT2L, SLCO6A1, TEX28, PLBD2, KIF24, HSPA1L, KCNH3, TCP11X2, FILIP1L, TNC, RASL12, SCP2D1, SLC36A2, PSMA8, BANF2, RSPH14, DLGAP5, MOV10L1, SUSD3, SMIM48, BPY2B, LRRC8C, TMEM132B, GOLGA6C, CSNK2A2IP, GJA8, ZNF843, COMP, RSPH10B2, PKD2L1, CATSPERD, SPEM3, CHRM2, RIMS4, TBC1D26, LOC128031835, SPATA1, C5orf58, RFX2, SPATA19, C11orf42, MUC16, ABCB9, CATSPERT, NXF2, DNAI2, NACAD, RGS8, TRPC5OS, SPP1, MAP3K19, ZC2HC1B, SELENOV, NLRP7, FAM163A, IGFL2, SPATA31G1, FKBP6, CNN1, C10orf90, CDH13, TPTE2, CAPZA3, SPATA31C2, PTTG1, SMIM24, ALOX12B, ADAMTSL3, CDH18, RANGAP1, KLK5, SAG, PRPS1L1, H1-6, GTF2A1L, CPXCR1, GRIK3, OR8D4, CYP2C9, ADAM29, CNTN2, OSGIN1, TTC29, ANKRD30BL, CFAP161, KCNIP1, STKLD1, LELP1, SPMIP3, ACSBG2, PRM1, CERKL, ZNF705G, OR8H1, MOBP, NR5A1, SVOPL, PPP1R14A, DAZ4, CFAP77, HSFX4, GOLGA6L26, PNLDC1, KLF17, SLC10A6, LMNTD2, SOX5, ZDHHC19, SPAG17, CATIP, SIGLECL1, GDF1, CALR3, SHC4, EFCAB8, OR51D1, TTLL13, GLIPR1L1, GK3, PRSS37, OR51M1, COL6A5, POTEB2, NEFM, TMIGD2, SYCP1, SYCE3, GOLGA6L7, ZNF560, TUBA3C, MAGEB1, C20orf141, OSCAR, EFCAB5, SUN5, PRSS55, ROPN1B, CELF3, MLF1, LOXHD1, TIAM1, KCNK2, CSMD2, SBSN, AKAP3, TACC3, SH3GL3, GPAT3, CYP2C8, UNC79, ZNF114, SOX30, IL18BP, ITGAL, ADAM20, NECAB2, YBX2, REC114, GATA4, FAM194C, DUSP21, PCDH8, RELN, SORCS2, GLB1L, STARD6, CCBE1, CYP19A1, FNDC8, DRD2, FAM81B, BPY2C, MYL4, TEX38, GARIN4, C8orf48, NOL4, ADGRL4, GUCA1A, PPP3R2, CSMD3, C19orf67, NUF2, MEI4, ADAMTSL2, OLAH, SPANXN4, SIRPD, FOXI2, MS4A6E, TAS1R1, MLDHR, YJEFN3, VWC2L, SGIP1, IL16, IGDCC3, PPP1R2C, DCDC2C, PNPLA3, LIN28B, LEMD1, ANKRD7, ROBO2, LRRC52, RSPH6A, TOP2A, LYLDT1, MROH7, RGS16, CXCL16, SPATC1, SLC6A5, NCAPH, DNHD1, GOLGA6L2, KASH5, DISP3, PRR30, C1orf159, COL2A1, PDZD9, CD244, NRIP3, CATSPERZ, PLA2G1B, DEFB134, CCIN, C5orf52, FTMT, TCP10L, NPTX1, PPIAL4C, HROB, SLC4A8, HBB, FAM170A, CMTM1, DNAI3, DRC11, TP53TG5, FOXS1, SYNGR4, NUSAP1, BUB1, ARMS2, GK2, MYO18B, DRICH1, APOA1, PRM3, SORCS1, UBXN10, FER1L5, TOPAZ1, FGF23, FBXO47, SLC7A7, TRIM46, KIF6, NDC80, SPMIP10, HSPE1-MOB4, ZNF705B, TPPP2, HCN4, DMBT1, TMEM145, ZNRF4, GOLGA6L25, KRT78, RYR3, SPATA12, CFAP20DC, CLCNKA, RGPD1, CIMIP3, ZNF683, REEP6, STAC, SMCP, C8orf74, MTCL3, CCL14, SP7, MAPK15, LRRC10B, SPATA4, LGR6, ZIC5, ESPN, C12orf42, GPR141, PRM2, CXorf51A, MORC1, TERB1, HR, EXO1, TEX51, IGF2BP1, MYCBPAP, CCDC54, SPATA46, COL1A2, COL3A1, RAB33A, SLCO3A1, GDPD4, EPB41L2, ITGBL1, ZBBX, DSCAM, BOLA2, EPPIN, TMC2, NOS3, FOXG1, ARMC3, CACNA1E, CPXM2, REDIC1, GRM8, DMRTB1, FBXO24, MPC1L, TCEAL6, SMOC1, MRC2, GARIN3, TPD52L3, ZNF485, KRT1, FGA, DNAAF1, MARCHF10, SIX3, SATL1, ASZ1, ACRV1, GJA5, NEK2, DEFB118, ZMYND10, KCNH1, TTLL8, NEURL1, CACNA2D3, RIMBP3, TTLL10, SPACA7, TDRD9, TMEM229A, PDHA2, OPRL1, FOXD2, KDR, LRRD1, CCDC197, TKTL2, TSSK4, ZNF474, P3R3URF-PIK3R3, KRT13, SPATA31E1, POTEB3, SPATA31A7, CPNE5, PPARGC1A, SPNS2, ZAN, TMEM215, ADAMTS19, IQCJ-SCHIP1, ODAD2, TEX11, IL23R, PPP1R42, B4GALNT3, UGT3A1, GPR19, FAM216A, PBK, GUCA1ANB-GUCA1A, HMMR, TOX, KIF21B, KIF5A, AKAP14, SHCBP1, PTH2R, DUX4, TMCO5A, CERS3, CTAGE1, CABS1, ATP1A3, LRP1B, MROH2B, LECT2, SMIM36, TEKTIP1, LOC128125822, MYH11, NPIPB8, ATXN3L, SLC2A14, MCF2L2, ABCA8, FLT3, PFN4, SAMD3, LRFN4, ACR, ADAMTS6, LMNTD1, GGN, WDR97, CRMP1, MTTP, ZIC1, TXNDC8, NKX2-3, HAS2, FNDC7, TSGA13, SPMIP2, RUBCNL, PAQR9, TPO, P2RX3, ANKRD13B, SPMIP7, ADGRD1, KIF14, DNAJC5G, C22orf23, TTC21A, COX8C, TBX22, LDHAL6A, GDPD3, ANLN, KCNH7, TEX44, LIPC, GABRB1, CMTM2, KLHL10, C3orf22, GAB4, TMPRSS11B, SEMA6C, SH2D7, PIP5K1B, TBC1D21, TSKS, C16orf82, RDM1, MS4A13, GFRA2, TEX50, SPMIP8, TUBB4A, STAT4, ITIH3, C1QC, TMIGD3, DAW1, SLC6A2, ASB12, CSMD1, DCAF4L2, GPR156, KIAA1549L, PPEF1, TSSK3, ATP2B4, HEMGN, KRT72, AMPH, XIRP2, MGAM2, TMEM132E, GARIN2, SLC25A52, GOLGA6B, UBL4B, CAMKV, WDR38, ABCA13, DNAAF3, HSPB7, PSORS1C1, CIMIP2C, DEPDC7, RBM27-POU4F3, HSF2BP, ABCC12, WT1, CCDC116, ANK2, CABYR, MST1R, DNAI1, TEX46, AGPAT4, ADAD2, IQUB, NFILZ, CHST12, LYZL6, WNT2, ADAMTS4, DPP10, WDR88, SPATA18, MYO3A, FAM47B, MAP7D3, STARD9, ACKR3, LDHAL6B, STK33, COL9A3, PRMT2IP, PIK3R5, ENTHD1, GAPDHS, LYPD4, ATP1A4, IRGC, GPR135, RUNX1T1, ASTL, EXD1, HBZ, C1orf105, MEIKIN, SUN3, FOXN4, SPATA21, TNFSF14, RGS6, ZEB1, RNF222, PAX3, OIT3, FHL5, DNAJB13, TRPM1, TAS2R1, KIF17, ASB5, SPZ1, TMEM71, CKM, DNAH12, CHRFAM7A, C1QL4, TSPAN16, GFI1B, TRPC1, ALK, FXYD6, CBLN1, SPMIP6, ARHGAP9, MOGAT3, PCDHB6, ABHD1, GAS2L3, CDKN3, POM121L12, CD200R1L, S1PR2, ADGB, TEX47, KIF2C, ADCYAP1, CDC25C, NBPF4, ASPNAT, MUC21, GSG1L2, ASB14, CAVIN3, AOAH, NPIPB6, RBMXL2, PCYT1B, FAP, EPS8L3, NPIPB7, HSF5, KIF26A, GABBR2, IZUMO2, MUC5B, MSANTD3-TMEFF1, LEFTY2, ART3, C9orf43, MEP1A, CDRT4, PRTG, ATP8B3, SLC6A1, CEP55, ANKRD34A, ARL13A, NLRP4, LOC124904542, PPP1R36, DOC2A, TSNAXIP1, WSCD1, ACKR5, NFASC, WBP2NL, POTED, GJA9, NUTM1, LAMA4, RGSL1, CDC20, OCA2, SLC22A14, KIAA1210, CSDC2, CACNA1I, TSSK6, MSX1, PRIMA1, FBXO43, ELAVL3, ABHD16B, HRH1, LRRIQ4, NRG2, DYRK1B, PRND, SEL1L2, VAT1L, KCNMB1, SPPL2C, ZC2HC1C, CIMIP2A, HMCN2, ANKRD30B, TROAP, ANO2, KCTD19, WDR87, FEZF1, CBLL2, SLC5A2, MFSD6L, IQCM, TSPYL6, CPEB1, DCC, CPA5, SLC6A12, SPARC, ACTN3, RIBC1, FANCD2OS, GATA5, C4orf51, MYH7B, C9orf57, GOLGA8S, CFTR, LYZL4, EFCAB10, TNP2, FBXW10B, ENKUR, HIPK4, NDUFC2-KCTD14, KCNU1, SPATA31A3, PAGE3, PCSK4, LRRC18, LRRC71, PKD2L2, ZP1, TXNDC2, FAM236A, ISLR2, CACHD1, DUSP15, NEIL3, GGTLC3, HPD, HSFY1, AKAP19, OR4N4, PLAAT1, XKR3, ACAP1, ANTXRL, CDH19, AQP7, ZNF729, CATSPERQ, FNDC11, CIMIP4, SPATA3, TBL2, SPEM1, KRT86, UGT1A7, FAM133A, SPATA31D1, OXT, TMEM106A, OR4N2, RYR1, SPDYE2B, OR10K2, KNL1, BPI, CTNNA3, TNFAIP6, QRFPR, NODAL, BPIFA3, KCNT2, CCDC181, KRTDAP, SLC26A8, COL7A1, LRRC72, GTSF1L, CKAP2L, TMEM210, FAT3, PRKCB, ABCA12, ABHD14A-ACY1, FCGR1A, PPP1R1C, NBPF6, MMP16, PAQR8, HGFAC, DYDC2, TEX36, CHRNA3, ZNF732, TCP11, C1orf146, C17orf78, EID3, SPPL2B, STPG4, NME8, EPHA10, MYO3B, ASPM, KLRC2, OTOA, NMBR, MEGF11, IQCN, POLQ, SLC6A16, LSMEM2, AIM2, KNCN, GRID2, KRT33A, RND2, H2BC1, SERPINA5, STAR, SHCBP1L, LDHC, ARHGAP33, TEX26, PPP2R2B, WDR64, ADAM30, H2AP, MMD2, MYBL1, ITPKA, IL12RB2, SMPD1, PLAAT5, SERPINE2, FHL1, FAM187B, PDZD2, LPAR4, STK32B, MMRN1, FMN2, FAM228A, SPATA16, RNASE11, TMEM202, AKR1E2, PLCZ1, SAXO1, PPIAL4F, IGSF10, SMC1B, FBXL13, MGAT4D, PGR, DPYSL5, LMOD3, CT45A10, SPATA31D4, SOX6, ACTL9, ZPBP2, BTG4, FOXL3, SPANXB1, RP1, ARHGAP11B, SPATA31F3, LHX2, PCDH17, ALKAL2, PPIAL4D, TMEM239, DMRTC2, TAF7L, AUNIP, TSGA10IP, CLEC9A, GDNF, DRD3, SLIT3, PARD6A, CETN1, SLC5A9, SPANXA2, ZNF628, RNF133, C1orf185, TPX2, PCDHAC1, FLT1, ALLC, IL32, FSIP2, DCST1, RNF151, CFAP97D1, MBD3L1, SPDYE14, KIF4B, H2BC12L, ODF1, EBLN1, CPT1B, KRT85, SPAM1, WFDC3, LETM2, CAMK4, HDGFL1, AZIN2, TP53TG3D, PCDH10, CHST13, HLA-DQB2, HEATR9, C10orf67, MDGA2, TBC1D28, DZIP1, KLHL33, CHST1, CFAP221, ANKRD55, DNAJC5B, CLEC12B, DDX4, RUNDC3A, LOC124903233, PNLIPRP3, PLCD4, CCDC33, ESRRB, FBXO39, ACHE, DNAH10, TPPP3, SPESP1, ZC3H11D, GPR82, CFAP74, ADGRB3, SPEG, CHCT1, ERFE, KIF2B, ROPN1, C4orf17, ADAD1, COL4A3, TMEM225, MAGEB3, NACA2, CATSPER1, ERICH3, SYCE2, SERPINB4, ZFPM2, CTSF, PDCL2, CACNA1B, NDST4, LRRC36, RTL9, MEIOB, ANKRD23, PLPPR4, SPATA31D3, CRISP2, CNNM1, PPP1R14C, OVCH1, SPDYE16, SLC25A2, LRRTM3, OPRM1, BPY2, TRIP13, FAM135B, LAMB4, GALNT13, HORMAD2, ROPN1L, SDR42E2, STAB2, PRSS12, NOXRED1, SPRR4, OLFML2B, SCX, TDRD10, ARRDC5, TBATA, C1QTNF1, CLIP3, PGAM2, CCDC70, H2AL3, VWA3B, LIPE, CFAP210, SYNPO2, MMP2, SCN7A, CT83, PKDREJ, F13A1, DES, HSPB9, RFX4, UBQLNL, GDPD1, TNFSF11, CNTNAP4, CCDC39, SPDYA, SHE, CENPF, MGAM, SPOCK2, PAQR7, SYCP3, CFAP54, PAPPA, FER1L6, GAD2, RIMBP3C, TICRR, LPO, LHX4, CFAP57, FSCN3, TNIP3, MEX3B, CHRM4, PMFBP1, ESM1, FAM229A, CCNYL1B, LVRN, ADIG, H2AC1, TMEM156, DCHS2, RSPH10B, CCDC83, FOSL1, TLR10, DIAPH3, LOC122455342, HIC1, TMEM217B, NKX6-2, VSIG1, ADGRG3, GGTLC1, FBN1, KLRC1, DDX25, SLC30A3, DNAH17, TTLL2, RAB3IL1, PCP2, BNC1, CHRNB4, OR3A2, IL1R2, SPANXN5, SPATA9, FBXW10, NUP210L, LRTM3, RAB11FIP5, ACTL7B, USP44, PHF24, TMEM31, SPO11, CCL13, SLC4A1, H3-5, ATRNL1, SPMAP2, AHRR, SYT5, SLC36A3, NOVA2, LPIN1, USP6, MSANTD5, C16orf90, B3GALT5, TEX53, SH2D3C, PHF7, MIXL1, VSTM2A, FOXM1, ZNF541, ARHGAP23, ZCCHC13, MYOCD, PROK2, CXCL14, CENPK, RNF113B, PRSS54, TDRD15, CFAP99, EDIL3, CA10, STPG3, FHAD1, IRX6, SMIM47, MICAL2, ADAM2, SLC9C1, CNBD1, PRRX1, ZIC4, FOXJ1, ESPL1, CD37, CYLC2, ZNF475, DNAH3, CCDC196, NEUROD2, DMC1, OR10J1, C1orf141, CNTN1, RD3, TMEM72, CCT8L2, USH1G, DNM1, OTOP2, DDX53, ADCY10, CXorf65, BOD1L2, TRIM55, PABPC3, PLSCR2, TEX35, CFAP45, GJB6, CC2D2B, CDC20B, DCDC1, E2F7, DPEP1, PCBP3, CIMIP1, FSCB, PPP1R2B, FAM131B, SHOC1, NRM, FGD3, GNG3, ADH6, COLQ, EFCAB3, MIA, TNP1, USH2A, MSH4, GCNT3, DCAF8L2, SHANK1, ELAVL4, GARIN1A, TMEM217, LAMA2, MRO, CCDC188, SSUH2, H1-7, CCDC7, SLC6A13, FEM1A, ACTL7A, TREH, KLRK1, OR2A5, SSMEM1, NRXN2, AKNAD1, INSL6, MELK, ADAM23, TSACC, SKOR2, CD163L1, ANKRD61, SPAG5, C6orf118, TEKT3, LRIT1, RPH3A, MGAT4C, WASF1, HJURP, IQCF1, LHX1, HHIPL2, TOGARAM2, DSCAML1, GARIN5B, BIN2, RPGRIP1, CATSPERG, C20orf173, CCDC187, DRC5, LCT, PYGM, TTC7A, AKAP1, GRM1, RHBDF2, MEIOC, DCLK3, OR2H1, SLC22A16, TMEM132C, IQSEC3, ADAM18, RNF148, CRIP3, TM4SF20, TMEM270, HPCAL4, PRPH, FPR2, ATP2B2, C9orf50, FAM209B, DKKL1, AGBL2, CCDC38, MARCHF11, CST8, PTPRO, SPANXC, ADAM12, C5orf47, OR1I1, TSSK1B, ABI3BP, PP2D1, SNCAIP, EYA4, DNAAF8, TEX55, MPP2, WDR49, SLC22A31, SLC14A2, SPACDR, SPMIP9, IGF2BP3, PCSK5, PRR29, GOLGA8F, GSG1, FAM209A, WDR93, TP53TG3C, BOLL, PENK, DPEP3, CCDC63, CFAP53, KIF18A, PCDHA8, DLGAP3, CERS1, PAX6, NCKAP1L, RIIAD1, HSPA12B, FAM20A, FAM186B, C8orf89, ZBTB32, C9orf153, AKAP4, NDNF, TDRD6, CRB1, SLC47A1, DEFB121, OR7A17, COL21A1, ENAM, PCDH15, CDH5, C11orf97, SNX25, ZHX1-C8orf76, KDM4D, C8B, MAP1LC3C, PGBDF, WDFY4, GRIN2B, FAM184A, INCA1, CDCA2, MTFR2, TEX48, SLC17A1, PHOSPHO1, P3R3URF, C10orf120, SYT12, LRRC46, FBF1, TEKT2, CFAP107, DRC1, MGAT3, EXOC3L2, TKTL1, TMEM63C, CFAP95, TM6SF1, DNAJB8, SLFNL1, SPSB4, IRAG1, SPACA1, CDH12, CBY2, IQGAP3, SLC16A7, SHOX, TUBA8, GARIN6, CCDC62, PAPOLB, IL1A, MRGPRF, WNT11, CDC14C, SPDYE1, SLIT1, BRDT, IQCF2, TYMS, SPATS1, EFNA4-EFNA3, NR0B1, SPMAP2L, MROH9, SPATA32, ETV1, ACRBP, COX7B2, CFAP276, UBE2U, CCDC136, SNTG1, CCNA1, CHD5, HMGA2, PGK2, IGLL5, LKAAEAR1, ATP8A2, ERICH6, LAX1, ACTRT2, TIAM2, DTL, OTOG, NAGS, KIF26B, EPPIN-WFDC6, PDE1C, NKX3-2, MEI1, MYBL2, RFTN1, CCDC80, CIMAP1D, BPIFB1, ANKRD53, AXDND1, MNDA, SPDYE4, CAGE1, DYNLT2, GOT1L1, KLHL40, KRT6A, PRR9, TEX15, BIRC5, ACE, TAFA3, TAL1, GALNT15, C2orf78, CAPN11, CEP295NL, VWA3A, THPO, C20orf144, H3-4, CFAP100, COL11A1, IL13, ODF4, FAM181A, EN1, CLEC3B, OIP5, CXorf66, LYZL1, FLT4, SLC38A7, SCN4A, HNF4A, OLR1, ECRG4, ITIH5, INHBA, ZNF385D, PPIAL4E, COL11A2, TDRD1, C10orf62, CYLC1, LINGO2, SKAP1, CCDC42, FAM110D, CCDC175, TINAGL1, MMP11, CFAP251, TEX29, ART5, STK31, ANKRD60, DRC7, IHO1, CCER1, ODAD4, GLT6D1, ST20-MTHFS, POU3F4, PRKACG, ZNF99, MNS1, FAM184B, SLC25A31, DNAJC18, SULF1, ZPBP, FAT2, TRIM42, GPSM2, SIGLEC6, RGS22, ECM2, ELFN2, DPF3, PEDS1-UBE2V1, NRG1, DNM3, GLT1D1, MS4A5, SLCO1C1, PKD1L3, MEDAG, NPY5R, ARMC12, C7orf57, FZD7, CCDC185, MISFA, SLC35E4, ILDR2, RSPH9, TMEM272, WDR62, CKLF-CMTM1, ASB17, CIT, TCEAL5, OXCT2, DYDC1, GDPD5, RHOXF2B, BHLHE22, POU3F3, DAZL, GALNTL5, HMCN1, GNG2, PURG, TIPE1, C1orf167, RASGRF2, TAS1R3, TMEM240, RHBDL3, SPATA31F1, NLRP11, TMPRSS12, EPHA3, CCDC178, CFAP46, ITPRID1, SPDYE10, EYA1, LYZL2, OPN5, APOBEC4, MYT1L, GPR18, CCDC27, TOX2, SCEL, ESR2, GARIN1B, IZUMO1, POTEC, TSSK2, HMGB4, ADGRL3, SPACA4, GRM4, TRIM71, RPL10L, EYS, SPATA31H1, NAA11, TMEM190, TBC1D3B, LINGO1, PRR23D2, PPP4R4, FSHR, IQCF5, CPT1C, EQTN, ANKUB1, ASGR1, GTSF1, HTR5A, KIF20A, ERLN, TMPRSS9, USP2, ADAMTS7, FUT6, CYP26B1, GRIK1, ITGA2B, CHRNB2, HVCN1, SULT6B1, CTC1, PDYN, MS4A14, LSMEM1, GPR101, CHRM5, TREML2, ST6GALNAC2, GRM5, FAM217A, DLX2, STMND1, PTPN7, TEKT1, CFAP52, CSTL1, SRRM5, HBA1, CCDC179
